Paper: PMC12545823
Source: Rummagene, which extracts columns of genes from supplementary tables. Genes are given as human symbols even where the study used another organism, and not in the table's order.

Column: mmc1.pdf-0-Known_SRNS_Gene
Genes (16): ACTN4, ANKFY1, ANLN, ARHGAP24, ARHGDIA, AVIL, CD2AP, CDK20, COQ2, COQ6, CRB2, CUBN, DGKE, DLC1, EMP2, FAT1

Column: mmc1.pdf-1-GAPVD1
Genes (24): GON7, INF2, ITGA3, ITGB4, ITSN1, ITSN2, KANK1, KANK2, KANK4, KIRREL1, LAGE3, LAMB2, LMX1B, MAGI2, MYH9, MYO1E, NPHS1, NPHS2, NUP107, NUP133, NUP205, NUP85, NUP93, OSGEP

Column: mmc1.pdf-2-PAX2
Genes (15): PDSS2, PLCE1, PTPRO, SCARB2, SGPL1, SMARCAL1, TNS2, TP53RK, TPRKB, TRPC6, WDR4, WDR73, WT1, XPO5, YRDC

Column: mmc1.pdf-3-Unnamed_0
Genes (23): ACE, AGT, AGTR1, BNC2, CRKL, DSTYK, FGF20, GREB1L, ITGA8, LRIG2, MUC1, MYOCD, NRIP1, REN, ROBO2, SIX2, SLIT2, SOX17, SRGAP1, TBX18, TNXB, TRAP1, UPK3A

Column: mmc1.pdf-4-Unnamed_0
Genes (16): CCNQ, EYA1, FRAS1, FREM1, FREM2, GATA3, GRIP1, HNF1B, HPSE2, PAX2, PBX1, SALL1, SIX1, SIX5, WNT4, ZMYM2

Column: mmc1.pdf-6-Unnamed_0
Genes (32): ACTB, CILK1, HAAO, HYLS1, ITGA3, JAM3, KYNU, LMNA, LRP2, LRP4, NADSYN1, NCAPG2, PEX1, PEX5, PIGL, PIGN, PIGO, PIGT, PIGV, PIGY, PMM2, POC1A, RAB23, RBM8A, RECQL4, ROR2, STRA6, TMCO1, UBR1, WFS1, WNT3, ZMPSTE24

Column: mmc1.pdf-7-Unnamed_0
Genes (30): ACTG1, ACTG2, ARID1B, BMP4, CD96, CDKN1C, CHD7, CREBBP, DACT1, EP300, FBN1, FGF10, FGF8, FGFR1, FGFR2, FGFR3, FOXF1, FOXP1, GDF6, GFRA1, GLI2, GLI3, HOXA13, JAG1, KAT6B, KCTD1, KRAS, MNX1, MTOR, MYCN

Column: mmc1.pdf-8-Unnamed_0
Genes (32): AMER1, BCOR, FANCB, FLNA, NFIX, NIPBL, NOTCH2, PAX8, PROK2, PROKR2, PTEN, PTPN11, RAF1, RAI1, SALL4, SEMA3E, SETBP1, SF3B4, SHH, SNRPB, SOS1, SOX9, SRCAP, TBX1, TBX3, TFAP2A, TP63, TSC1, TSC2, TWIST2, VANGL1, WNT5A

Column: mmc1.pdf-9-Unnamed_0
Genes (11): ANOS1, GPC3, KDM5C, KDM6A, MID1, NSDHL, PIGA, PORCN, SMC1A, UPF3B, ZIC3

Column: mmc1.pdf-10-Unnamed_0
Genes (38): AHI1, ARL6, BBS1, BBS10, BBS12, BBS2, BBS4, BBS5, BBS7, BBS9, CEP290, CPLANE1, EVC, EVC2, GLIS2, IFT172, IFT27, IFT52, IFT57, IFT74, IFT80, IFT81, INPP5E, INVS, KIF14, MKKS, MKS1, NEK1, NPHP1, NPHP3, NPHP4, PKHD1, RPGRIP1L, SDCCAG8, TMEM216, TMEM231, TMEM237, TMEM67

Column: mmc1.pdf-11-Unnamed_0
Genes (8): BICC1, OFD1, PKD1, PKD2, TRIM32, TTC21B, TTC8, UMOD

Column: mmc1.pdf-13-Gene_symbol
Genes (38): BBS9, HOXB6, HSD17B4, IFT122, IFT140, IFT172, IFT27, IFT43, IFT52, IFT57, IFT80, IFT81, INPP5E, INVS, IQCB1, KATNIP, KIAA0586, KIAA0753, KIF14, KIF7, LZTFL1, MAPKBP1, MKKS, MKS1, NEK1, NEK8, NPHP1, NPHP3, NPHP4, OFD1, PDE6D, PIK3R4, PKHD1, POC1B, RPGRIP1L, SCLT1, SDCCAG8, SLC41A1

Column: mmc1.pdf-13-Alias
Genes (26): BBS9, IFT122, IFT140, IFT172, IFT43, IFT80, IFT81, INPP5E, INVS, IQCB1, KATNIP, KIAA0586, KIF14, KIF7, LZTFL1, MAPKBP1, MKKS, MKS1, NEK1, NEK8, NPHP1, PDE6D, PIK3R4, PKHD1, RPGRIP1L, SDCCAG8

Column: mmc1.pdf-14-Gene_symbol
Genes (24): DYNC2I1, DYNC2I2, IFT54, TBC1D32, TCTN1, TCTN2, TCTN3, TMEM107, TMEM138, TMEM216, TMEM231, TMEM237, TMEM67, TRIM32, TTC21B, TTC8, TXNDC15, UMOD, USH2A, WDPCP, WDR19, WDR35, XPNPEP3, ZNF423

Column: mmc1.pdf-14-Alias
Genes (17): DYNC2I1, DYNC2I2, TCTN1, TCTN2, TCTN3, TMEM107, TMEM231, TMEM237, TMEM67, TRIM32, TTC21B, TTC8, WDPCP, WDR19, WDR35, XPNPEP3, ZNF423

Column: mmc1.pdf-16-Gene_symbol
Genes (31): AGXT, ATP6V0A4, ATP6V1B1, CASR, CLCN5, CLCNKB, CLDN16, CLDN19, COL4A3, COL4A4, COL4A5, CRB2, CTNS, CYP24A1, GRHPR, HNF4A, HOGA1, KCNJ1, KCNJ10, OCRL, POC1A, RERE, SIX5, SLC12A1, SLC26A1, SLC26A6, SLC34A1, SLC34A3, SLC3A1, SLC4A1, SLC7A9

Column: mmc1.pdf-17-Gene_symbol
Genes (24): AQP2, AVP, AVPR2, BSND, CYP27B1, EGF, FXYD2, GNA11, MMAA, NHERF1, NR3C2, SCNN1A, SCNN1B, SCNN1G, SLC12A3, SLC2A2, SLC4A4, SLC6A19, SLC7A7, TRPM6, VDR, WNK1, WNK4, XDH

Column: mmc1.pdf-21-Gene
Genes (5): CDK20, CFHR5, COL4A3, COL4A4, COL4A5

Column: mmc1.pdf-40-Unnamed_1
Genes (8): COL4A5, COQ8B, DLC1, GAPVD1, ITSN1, ITSN2, LAMA5, LAMB2

Column: mmc1.pdf-43-Unnamed_3
Genes (6): NPHS2, NUP160, NUP205, NUP93, OSGEP, PLCE1

Column: mmc1.pdf-46-Gene
Genes (11): ARL6, BBS4, CHRM5, CHRNA3, COL4A1, EYA1, FOXC1, FRAS1, GLI2, GLI3, GREB1L

Column: mmc1.pdf-60-Unnamed_1
Genes (11): HPSE2, KDM5C, KIF14, NOTCH2, PAX2, PBX1, PTPN11, ROBO2, SALL1, SLIT2, SRGAP1

Column: mmc1.pdf-62-Gene
Genes (11): ANKS6, BBS10, BBS12, BBS4, BBS7, CEP164, CEP290, IFT140, INPP5E, INVS, IQCB1

Column: mmc1.pdf-79-Gene
Genes (5): AGXT, APRT, CLDN16, HOGA1, SLC3A1

Column: mmc1.pdf-79-Ethnicit_y
Genes (5): RPS17, RPS18, RPS19, RPS20, RPS21

Column: mmc1.pdf-93-Gene
Genes (7): ATP6V0A4, ATP6V1B1, BSND, CLCNKB, CTNS, FAH, KCNJ10

Column: mmc1.pdf-93-Ethnicit_y
Genes (8): FAU, HTR1E, RPS24, RPS25, RPS26, RPS27, RPS28, RPS29

Column: mmc1.pdf-107-Unnamed_1
Genes (9): KDM6A, KLHL3, SCNN1B, SLC12A1, SLC12A3, SLC26A3, SLC2A2, SLC4A4, TFCP2L1

Column: mmc1.pdf-108-Unnamed_1
Genes (5): BICC1, CFH, COQ8B, DNASE1L3, NPHP4
